Paper: PMC11070429
Gene lists read by software from the paper's tables and supplementary files (Rummagene). Names were converted to human gene symbols, whatever the organism studied; row order is not kept.

Column: 41598_2024_60586_MOESM1_ESM.pdf-3-GSE1
Genes (26): ACTN4 AKIRIN1 ATF2 CIT CS DLG1 FAXC FGF10 MAP3K1 MOCS3 NDRG2 NPM1 PHC3 PRRC2C PTMA QKI RAB13 SYNJ2 TGFBR3 TMEM63B TNR TPM3 USP37 VPS53 ZNF675 ZRANB2

Column: 41598_2024_60586_MOESM3_ESM.xlsx-Sheet1-Unnamed_8
Genes (8): AHI1 ATM BTBD8 COQ8B ECI2 ETV1 ITGAM VPS53
